Paper: PMC11558144
Source: Rummagene, which extracts columns of genes from supplementary tables. Genes are given as human symbols even where the study used another organism, and not in the table's order.

Column: ADVS-11-2406653-s001.docx-4-Genes
Genes (374): AACS, ADAM15, ADAM8, ADAMDEC1, ADORA1, ADTRP, AKR1B10, AMOTL2, ANKRD13B, ANKRD22, ANXA1, AQP5, ARNT2, ASCL3, ASCL4, ASPN, ASS1, ATF3, ATF5, ATP10B, ATP8B1, AZGP1, B3GNT8, BCAM, BCL2A1, BCL3, BHLHE40, BIK, BIRC3, BRI3BP, BSPRY, C16orf89, C1QTNF12, C1QTNF9B, C1orf115, C1orf53, C4orf50, CA9, CARMIL3, CBLC, CCDC3, CCDC78, CCDC80, CCL19, CCL20, CCL4, CCL5, CCND2, CCNO, CCR5, CD24, CD70, CD9, CDC42EP1, CDKN1A, CELSR2, CEMIP, CHI3L1, CKB, CLDN3, CLDN4, CMBL, COCH, COL17A1, COL1A1, COL1A2, COL26A1, COL2A1, COL3A1, COL5A1, COL5A2, COL9A2, COL9A3, COMP, COXFA4L3, CPE, CPXM1, CREB3L1, CRIPTO, CRYAB, CSF2RB, CTHRC1, CTSC, CTSK, CTSV, CXCL10, CXCL11, CXCL12, CXCL13, CXCL14, CXCL9, DCLK2, DEFB4A, DEPP1, DGAT2, DHRS2, DHRS9, DLK2, DLX5, DOC2B, DPT, DSG3, DUSP5, ECE1, EEF2K, EHF, ELF3, ELFN1, EMP2, ENPP3, EPCAM, EPHX3, ERBB3, ETV4, EVPL, FABP6, FAM107A, FAM222A, FAM3B, FBN3, FBP1, FCGR3A, FCN2, FDCSP, FGD5, FGFR3, FHDC1, FN1, FNDC1, FOXA1, FOXI1, FRZB, FST, FXYD3, G0S2, GADD45G, GAS6, GBP4, GBP5, GFI1B, GGT5, GGT6, GJB3, GJB4, GJB6, GNAZ, GPC4, GPNMB, GPR87, GPRC5B, GPT, GPT2, GRB7, GSN, GZMB, GZMH, GZMK, HAGHL, HAPLN3, HCK, HEPACAM2, HES6, HEY1, HOXC4, HOXC6, HOXC8, HOXC9, HSPA2, HSPB8, HTRA3, ID4, IL13RA2, IL17REL, IL4I1, INPP5J, INSM1, IQANK1, IRS4, IRX2, IRX4, JUNB, KANK2, KCNH2, KCNN3, KEL, KIAA1549L, KIT, KLF4, KLF5, KLK8, KRT13, KRT14, KRT15, KRT16, KRT18, KRT80, LAD1, LAG3, LRRC17, LRRN3, LRTM2, LUM, LY6D, MAB21L4, MAOA, MARCO, MDFI, MECOM, MEOX1, MEX3A, MFAP4, MFAP5, MGAT3, MISP, MOCOS, MROH6, MSLN, MUC1, MUC4, MYBPC1, MYC, MYEOV, MYH8, MYL9, NECTIN4, NEFL, NEFM, NFKBIE, NIBAN1, NID1, NKG7, NKX2-4, NNMT, NUAK2, NUPR1, OASL, OLFML2B, OLFML3, OR2I1, OXGR1, P3H2, PADI3, PAPSS2, PARM1, PAX5, PCP4L1, PDE1A, PDGFD, PDGFRL, PDZK1IP1, PHEX, PITX1, PLA2G2A, PLA2G2D, PLA2G3, PLA2G4F, PLAU, PLEKHG6, PLEKHG7, PLPP2, PLTP, PMAIP1, PMP22, PODXL2, POSTN, POU2AF2, POU2AF3, POU2F3, PPFIBP2, PPP1R1B, PRAME, PROX1, PRR15L, PRR5L, PRSS16, PTGDS, PTGES, PTGIR, PTGS2, PTN, PYCR1, PYDC1, QPCT, RAB27B, RAB36, RAMP1, RAPGEFL1, RARRES2, RASSF6, RBM47, REEP1, RELB, RELT, RGS16, RHBDL1, RHOV, RNF128, S100A2, S100A9, SAA1, SBSPON, SCARA3, SCN4B, SCNN1A, SELENOM, SGCA, SGCE, SGK1, SIX2, SLAMF7, SLC12A8, SLC2A1, SLC2A5, SLC39A11, SLC9A7, SLCO3A1, SLPI, SMIM1, SMIM22, SOD3, SOX14, SOX2, SOX8, SPIB, SPIC, SPOCK1, SPON1, SPP1, SPR, SPTBN2, STOM, STOX1, SULF1, SYNGR2, TACSTD2, TAMALIN, TAS1R3, TBATA, TBX1, TC2N, TCIM, TEAD4, TFF3, THBS2, THBS4, TIMD4, TJP3, TLCD1, TMEM132A, TMEM151B, TMEM176A, TMEM176B, TMEM40, TMPRSS4, TNFAIP2, TNFAIP6, TNFRSF11B, TNFRSF18, TNFRSF4, TNFSF10, TNFSF9, TSPAN1, TSPAN17, TSPO, TUBB2B, TUFT1, UBD, UGT8, UPK1B, VASN, VPREB3, WFDC2, WNT5B, ZBED2

Column: ADVS-11-2406653-s001.docx-5-Antibodies
Genes (21): CCL20, CCL21, CCR6, CCR7, CD163, CD4, CD8A, CFTR, CMKLR1, DNTT, FOXI1, FOXP3, GLUL, KRT14, KRT7, LAG3, MSLN, MYL9, RAG2, RARRES2, TBX1
